Gene lists read by software from the paper's tables and supplementary files (Rummagene). Names were converted to human gene symbols, whatever the organism studied; row order is not kept.

Genes (52): GORASP2 ISCA1 GPR27 LENG8 EZR CENPO TINF2 GPNMB RPL26 PPIL3 RUNDC3A EIF2S1 RBM20 SMYD3 EFHC1 SRR ATP1B3 ATG2A UBE2N SRGAP2C RSBN1L GATD1 COPE CLIP1 RNGTT SENP1 SNRPG MPZL1 AKR1C2 MYCBP ACVR2B BEND4 MAPKAPK3 NREP NUS1 HNRNPU EVC AKT3 NAP1L1 CD320 DHX37 RNF207 RHNO1 RFC4 TMSB4X STK3 ODF2L ARL6 NYNRIN TYRO3 ARPC4 STX12
Column: 7945884.f3.pdf-53-ENSG00000147403
Caption: Table S3: information for the RNA-seq of dBET57 in this study  Click here for additional data file

Genes (52): STX7 FBXO38 GALNT10 PLAGL1 USP40 ZBTB12 FBXO34 AHNAK2 NFYC ANXA11 HIBADH PSMB5 NUDT1 COXFA4 ZNF441 RPS6 ANOS1 FARSA ATP1B2 YKT6 SEC61A1 NUP188 USP47 ZIC5 GAPDH ZNF181 PTGIR C1orf216 TRAPPC11 WASHC2A UQCR10 TUBGCP5 BHLHE41 HYCC2 TICAM1 PFN2 TBC1D15 FRAT2 PSMD3 CCNYL1 TGFBR3 VIM CHD5 RORB TAF9B CASP2 TIGD6 PPP4R2 CDK16 MAN2B1 ADAMTS5 MAP6
Column: 7945884.f3.pdf-54-ENSG00000215193
Caption: Table S3: information for the RNA-seq of dBET57 in this study  Click here for additional data file

Genes (52): SPTBN4 ATL1 PRDX2 PPAN CAMK2G RBBP4 EIF4E NDUFB2 TESMIN ADRM1 GSTZ1 SREK1IP1 DDX25 COQ4 S1PR3 BCL11A PNPLA6 CIC NOL4L RABEPK UTP3 UQCRH TPBG SURF1 GPC3 DPAGT1 PDZD11 ZNF518B UBA6 SEMA4D CRH DSN1 SNX30 SAMD4B PTPRA FHIP2B ARL5B PRKDC ABHD12 MEPCE MAP2K7 KIF5A PORCN CPOX MTARC1 CCNK CYP27C1 SLC9A6 TLR4 NEO1 H3-3A UNC5A
Column: 7945884.f3.pdf-55-ENSG00000184924
Caption: Table S3: information for the RNA-seq of dBET57 in this study  Click here for additional data file

Genes (53): SUFU SORBS1 MAN2A2 TEX10 CEMIP2 TTBK1 QSOX1 CTPS2 UBE2L6 TMEM106B PTGER2 ENSA COA6 KLF12 PMAIP1 LGALSL LPGAT1 HDAC3 RORC CYREN GPR162 ATP6V1D TMEM230 ATF6 ATRN TMEM134 NDUFB10 ZNF423 FBXO21 DBT DAZAP1 SIVA1 TAF4B FBXO45 PPME1 CASP4 ATG10 SLC8A1 RNF6 DNMT1 PCLAF ARID3A USP5 AZI2 ZNF367 CHIC1 PHB2 CENPB MOCS2 EYA1 ANKRD24 ARMC1 SSRP1
Column: 7945884.f3.pdf-56-ENSG00000113742
Caption: Table S3: information for the RNA-seq of dBET57 in this study  Click here for additional data file

Genes (48): EBNA1BP2 SRPRB ELAVL2 SPOUT1 PIANP TSPYL1 ZYX ALS2 GMIP VDAC3 COL19A1 KEAP1 TBC1D31 TRIM25 PCBD1 SUCLG2 HSPBAP1 ARF5 RFX1 TMEM62 NBPF8 FBXO44 PDE9A SCCPDH DEPDC1 CUX1 CETN3 FKBP11 RAI1 ZNF611 COMMD7 EBP GATC RESF1 ANGEL2 NPLOC4 NOL6 SNX3 TSEN15 GRAMD1A NCOR2 PPP3R1 TLE1 ENTPD7 PLXNB1 ARPC2 PRAF2 APH1A
Column: 7945884.f3.pdf-57-ENSG00000135245
Caption: Table S3: information for the RNA-seq of dBET57 in this study  Click here for additional data file

Genes (52): IRF2BP2 NFKB1 SMAP2 RCCD1 POLR2G VTI1A NTRK2 FBXO22 DCAKD ZNF83 PPFIBP1 MEIS1 ACAA1 NF1 ALG5 ZNF787 NECAB3 GPSM1 EPHA6 HOXC10 CLTCL1 GATA4 RFX5 EVC2 APLNR PRDM8 PPP3CB CLK3 REV1 XIAP EXOC5 AIFM2 KIF20A IGLON5 COL18A1 RELT CNKSR2 PPP1R12C SEPTIN9 MPV17L2 EIF3K ZNF333 EARS2 IFFO2 TLK2 TXNDC11 OLFM1 TCF7L1 CCDC50 METAP1D PDXK MBTPS2
Column: 7945884.f3.pdf-58-ENSG00000196503
Caption: Table S3: information for the RNA-seq of dBET57 in this study  Click here for additional data file

Genes (56): XKR7 BLMH CCDC18 TNFRSF19 VIPR2 CCDC82 SFMBT2 RNF40 PTK7 BCKDHA CIPC PPOX ITFG1 NISCH DDX41 TANGO2 SCLY SRP14 MGAT4B HPRT1 NSMF TMEM132A GOLIM4 EIF2AK2 LZTS2 NAB2 TNFRSF25 SEC23A TMEM60 CACYBP MAVS SVOP ORMDL2 ANGPTL2 SOCS5 UBXN6 NCDN SPG11 ADM CD200R1 TADA1 PSMC3 FARSB BMAL2 FKBP1B GFOD1 SNRPB TBC1D17 CTNND1 AHDC1 SEMA3F DOCK10 KIAA1217 KLHL27 PPP1R26 ARRDC2
Column: 7945884.f3.pdf-59-ENSG00000183114
Caption: Table S3: information for the RNA-seq of dBET57 in this study  Click here for additional data file

Genes (51): KDM4B RSRC1 CYBA SLC43A1 MANSC1 RAP1A TSPAN8 CEP15 PPIL1 ZFAT NKIRAS2 ZNF816 GPR137C HSD17B6 HCN1 PCGF2 MED20 SLC20A1 SRP54 C1QBP PRDM11 TIA1 CENATAC MYO1C LRRC34 PLOD3 PNRC1 RERG ERBB2 NTPCR GDAP1 XPO4 MRPL15 TMC6 SPG7 SH3GL1 FAM169A KLHL21 TRNP1 CANT1 FAM167A GHDC SQLE ZZZ3 NEIL3 ZNF316 RHBDF2 GTF2F1 SH3BP4 ZNF205 DLL3
Column: 7945884.f3.pdf-60-ENSG00000163050
Caption: Table S3: information for the RNA-seq of dBET57 in this study  Click here for additional data file

Genes (52): ARSG MYO9A AHCY SEMA5B PHF14 BLM GMPR2 SLC25A24 SERTM2 OTULIN SLC38A10 RNF20 FILIP1L NME3 GRIA3 MORC2 LRPAP1 TIFA MTCL1 IFIT5 LDHAL6A ANKRD13B CALCOCO2 CLOCK PPCDC ALG3 RAP1GAP2 RAVER1 TAX1BP1 AIF1L PTPN4 RPS24 CBR4 CINP MON1A BNIP2 CTNNAL1 ADD2 PEX1 SFXN1 ADGRB1 TANC1 TMEM273 C14orf119 CLEC16A CNTNAP1 PRMT6 ABHD10 NDUFAF4 FAM222A CCDC92 UBE2QL1
Column: 7945884.f3.pdf-61-ENSG00000151665
Caption: Table S3: information for the RNA-seq of dBET57 in this study  Click here for additional data file

Genes (50): AQR NPR2 STAT2 ESRRA SHANK2 NAT16 NRROS RBM5 OCIAD2 NELFB CYBRD1 DOLK GPD2 PHF21A MLLT6 ACTR6 SAP30BP SLC6A11 NDUFA11 CHGA COBLL1 ILF2 PRIM2 RBMS1 SEPHS2 PLK4 ZNF16 DDX11 EFCAB14 NAE1 AHI1 ZCCHC14 ZNF883 NUTM2D HS2ST1 RHCE EPHA4 UPP1 SLC9D1 HTR4 GPC2 APLP1 EFNA1 EIF2B1 B4GALT6 KLHL42 ISOC1 CCDC71 EDNRA BTN3A1
Column: 7945884.f3.pdf-62-ENSG00000172183
Caption: Table S3: information for the RNA-seq of dBET57 in this study  Click here for additional data file

Genes (52): METAP2 PICK1 C20orf96 PPP4R3A CCNL2 GDPD1 FERMT1 SLC22A5 BIN3 ARVCF HNRNPH3 PPFIA1 SYT14 TMEM267 ELAC1 DDOST TRIM11 MAPRE1 CHRNB4 PARP12 CRIPT SLCO4C1 ARMC9 TOMM5 FOXJ3 CDAN1 HNF4G LRRC17 TM9SF1 GOSR1 ARRB1 IDS ZNF391 SLC22A15 CNTD1 EPS15 ZNF761 GSKIP SIRPA NCKAP5L TEX261 ZNF507 NEDD9 ATPSCKMT JDP2 GSK3A DUSP10 UPF3A SYNE2 AREL1 DOCK4 PQBP1
Column: 7945884.f3.pdf-63-ENSG00000261008
Caption: Table S3: information for the RNA-seq of dBET57 in this study  Click here for additional data file

Genes (53): EBPL PATZ1 DNAJB6 NUAK1 PLEKHJ1 ANPEP CIART SERTAD1 POLR2F GUCY1B1 RPS3A TRAF3 ELK3 ID4 MCTP1 PARD3B BPHL CERS2 CGN LANCL2 PODXL2 ODAM BBC3 ACOT1 ITGAV RTN3 RCN2 UTY PHF11 FBF1 CNN3 CCDC88A GBA1 LTN1 SRPRA DENND10 RANBP10 BRIP1 FHIP1A MPV17 TMEM128 PRUNE2 DGAT2 USP6NL CTDSPL2 HEY1 SNAI2 HSPH1 CKAP2 EXOC6B PSMD4 FOXRED2 FAF2
Column: 7945884.f3.pdf-64-ENSG00000242259
Caption: Table S3: information for the RNA-seq of dBET57 in this study  Click here for additional data file

Genes (52): ZNF677 CD99L2 CENPT CCDC88C NMD3 SPC25 RHOT2 CREB3L4 GALNT13 KCTD1 STX17 TOMM20 PPP2R5D PNPLA2 MZT2B POGK CFAP44 SLC2A13 SSH2 HIF1A KAT5 STIM1 SYT13 STYXL1 HEBP1 ASB16 EXOSC8 LRRC49 FOSB PLCB2 RAB21 PAFAH1B3 CWC22 DPY19L2 CSAD GRK3 CPT1C BRD8 PNMA3 ARHGEF3 AGL WNT5B NOC3L ERI1 UBN1 CCNB1 NR2F6 DRC10 NUDT18 PLEKHG5 CHMP1B ACBD6
Column: 7945884.f3.pdf-65-ENSG00000160408
Caption: Table S3: information for the RNA-seq of dBET57 in this study  Click here for additional data file

Genes (50): SHFL PCDHGC4 SPAG5 SLC25A43 PLEKHA8 ZNF232 SRP68 MYL12B ARHGAP30 DBNDD2 BRSK1 FAM114A2 FOXC1 CYB561D1 VIPAS39 EFNA3 THRAP3 HNRNPA0 MARCHF8 POLR1F FBXW2 EFNB3 FBXL14 STARD13 TXNRD2 RCOR2 FCGRT PSMG4 ASH2L EPDR1 EML1 MMACHC ZNF257 RAMP2 ZC3H18 MYH10 EVL HMGCR DOCK6 PIGK ACOT7 RABL6 PRMT2 AMZ2 NIT1 ACO2 FBXO7 GGH SARS2 SFR1
Column: 7945884.f3.pdf-66-ENSG00000134049
Caption: Table S3: information for the RNA-seq of dBET57 in this study  Click here for additional data file

Genes (51): ZNF718 PER2 UBA2 CTPS1 NECAB1 PDE5A NR4A2 GTF2H5 PAQR3 THUMPD2 MINDY3 LRRC51 TXNDC15 MINAR1 NEU3 ALMS1 THAP4 BECN1 HIVEP2 ITGB3BP GLMP OBSCN NID1 PAK1 KIF22 CARD9 ZNF211 APC ZNF813 TRA2B RTL8B RALGDS STK39 RARA MED1 THBS2 PDIA5 TIMM10B KPNA6 KIF21A NUP210 RACGAP1 MGAT5B TES TWNK WDR7 NFASC ATP5MF GLS MPPED2 CELSR2
Column: 7945884.f3.pdf-67-ENSG00000132612
Caption: Table S3: information for the RNA-seq of dBET57 in this study  Click here for additional data file

Genes (47): GTPBP8 VPS35 CD247 ARHGEF39 ASAP3 KRR1 FRMD6 SLC36A4 LITAF PI4KA FADS1 MRPL41 RMP64 MEGF8 SEMA3D TAF13 SSH1 TRMT1 TTLL12 CHID1 EXOSC2 IFT57 ANKRD12 CASD1 SEMA6D P2RX7 TMPO METTL21A SCD5 TELO2 H2AZ1 SUGP1 TSC2 PBX2 CSNK1E LRRC8A ME3 LBHD1 ATG2B ERG TMEM229A NR2F1 MRPL3 VMP1 OSBP2 ACSL3 UBR7
Column: 7945884.f3.pdf-68-ENSG00000196187
Caption: Table S3: information for the RNA-seq of dBET57 in this study  Click here for additional data file

Genes (49): BCLAF1 TCF25 NPDC1 RTL1 NFATC1 SLC23A2 DDX59 REEP4 MRFAP1 SPG21 IMP4 NUF2 ZCCHC12 CALY CCDC167 CMKLR2 ADAP1 DCBLD2 PCM1 DGUOK EPHA8 CHFR MMP15 C5 CMTR1 RABIF CBX3 AASDHPPT SLC25A26 HHIPL1 CHEK1 RPS6KA2 ZNF287 NELFA PRKCSH TOB1 UBAP1 KLHDC8B LRRC14 BACH2 FGD6 ANKMY2 SYAP1 TTC19 CAST ATP5PB FBXO11 OSER1 CENPC
Column: 7945884.f3.pdf-69-ENSG00000279744
Caption: Table S3: information for the RNA-seq of dBET57 in this study  Click here for additional data file

Genes (48): ICAM2 CSNK1G3 B3GALT6 NOA1 SS18L1 KLF16 ARID4A ARFGEF1 PSMD7 NMI POP4 CNOT2 RELL1 GOLM2 PDZD4 ALDOA RAB14 JUN MYADM TMEM169 PUM2 RNASEH2A GNPTG PIAS4 DYNLRB1 THAP6 NEDD8 CCL2 BCDIN3D LRRC4B RPS15A CASK TXNL1 BCAP29 RGS19 POLH TMEM145 NOM1 NPHP4 ZNF444 ZNF555 PIGA BSDC1 TRIM55 MTERF2 WNT2B TRAM1L1 NUCLEOLIN
Column: 7945884.f3.pdf-70-ENSG00000050393
Caption: Table S3: information for the RNA-seq of dBET57 in this study  Click here for additional data file

Genes (51): RARS2 ZFAND3 RNF24 DPH1 EIF3F FIGNL1 MPHOSPH9 C1QTNF5 EFTUD2 ZFP37 IPMK M6PR PYROXD1 MMS19 KCNC3 BCL7C LRCH1 INCENP EXT1 ZBED5 ZBTB8A TNPO3 FIBP ARSJ PDCD6 APEH GPR85 SENP5 USP3 TPST1 SLC25A36 CYFIP2 DLX5 EED RNF208 MOK DUSP16 FAT4 EMC2 LEPR WDR3 MRI1 DZIP1 SF3B1 DUSP7 CWC15 F8 LARGE1 TEDC1 BMP2K CEP112
Column: 7945884.f3.pdf-71-ENSG00000051180
Caption: Table S3: information for the RNA-seq of dBET57 in this study  Click here for additional data file

Genes (49): ZNF320 C1orf74 PCDHAC2 NMNAT1 TPM2 SLC35B1 TERF1 NPAS2 EXOC2 MAN2B2 VEZT PAIP2 TRA2A FHAD1 GNB4 RPL5 TLK1 SEPSECS ERO1A DLST SEPTIN5 PMM2 ZNF596 EIF4A3 BDH1 RNF112 ATF2 ZNF493 AKAP8 GK FAM20C SFI1 ISYNA1 SYNPO2 LMO1 ADGRE5 EPB41L4B KANSL1L CAPRIN2 STK17B DMAC2 G3BP1 CHAMP1 CLPP OXR1 BAMBI UBL4A ZFP64 SMIM29
Column: 7945884.f3.pdf-72-ENSG00000151500
Caption: Table S3: information for the RNA-seq of dBET57 in this study  Click here for additional data file

Genes (47): FAM89B SACM1L OSTM1 USP35 SFXN5 ALDH1B1 RINL SRBD1 NCBP1 C4orf46 PCDHGB1 CBX1 SUB1 TCEAL1 CELSR3 SENP6 MRRF LRIG1 DR1 DCP1A IQCE ARMCX2 ZNF778 ZNF512 SELENOK CENPP NPR1 PCDH7 SLC29A2 FPGT PRSS53 MRPS34 DISP3 WDR1 PPP2R5C E2F5 TMEM129 MKKS PARD6B HDAC6 RPS23 ZC3H6 PYROXD2 SLC1A2 ZBED8L GID4 TMEM158
Column: 7945884.f3.pdf-73-ENSG00000196470
Caption: Table S3: information for the RNA-seq of dBET57 in this study  Click here for additional data file

Genes (45): OTUD6B PCMTD2 BCL2L1 LSM11 CCDC25 PRDX1 CAP2 ZMPSTE24 CDT1 PTBP2 MAGED2 RPRD2 HNRNPLL SLC7A6OS PTMS GNB2 PRAG1 XPO7 TFR2 STK10 NAA16 ZNF217 POU2F3 NUP205 SEC24C AIFM1 ZNF800 MTIF3 ZSCAN12 POU6F1 TP53I3 ZFHX3 NDUFS5 TRPM8 GDAP2 ATP6V1E1 RHBDD2 MT1X CMAS NPHP3 KIF3A NKAIN1 AFDN ZFP36L1 BORCS8
Column: 7945884.f3.pdf-74-ENSG00000103150
Caption: Table S3: information for the RNA-seq of dBET57 in this study  Click here for additional data file

Genes (48): UBE3D MSTO1 TRMT11 GSR S100PBP E2F1 COQ10A MAPK14 NAALAD2 ZNF530 NGFR BCL2L11 SAE1 TRIOBP ESRRG RBIS ALG6 ST6GAL1 WASF2 FAM13C MCM2 WASHC4 NAV1 ATP2B4 PDE7A MBNL3 ANTXR2 ALDH3A2 RPL9 TINCR PDE8A RGS11 ZFAND2A ZNF592 VANGL1 COA5 ME1 EEF1E1 SNF8 B3GALT1 HDAC7 AACS TUBE1 MED19 GJA1 MAPK10 KARS1 CRKL
Column: 7945884.f3.pdf-75-ENSG00000164896
Caption: Table S3: information for the RNA-seq of dBET57 in this study  Click here for additional data file

Genes (46): DYRK1A OSBP CASP8AP2 SLC75A1 PDE3B ZBTB39 TARBP2 ZFP14 CORO1C RPP30 FFAR3 ATRNL1 GJD2 PPP6R2 DNM3 DNAJC9 PKN3 EDN3 SEMA5A RFESD ZKSCAN8 H1-4 PINX1 ST6GALNAC5 AKAP4 PRMT5 GGT7 PTP4A2 LHFPL2 CCDC90B NDUFS1 TRANK1 CPT1A ODAD4 CEP350 MAX FOXN4 HM13 WDR59 SEC31B HNRNPA3 SPATA18 MME THEMIS2 SCRIB NDUFA6
Column: 7945884.f3.pdf-76-ENSG00000165030
Caption: Table S3: information for the RNA-seq of dBET57 in this study  Click here for additional data file

Genes (51): MCTP2 NOAZFP RBFA CD302 PIGM ERVK3-1 THNSL1 PTPDC1 ST13 STS SMPDL3A CARM1 TWSG1 FLAD1 RBMS3 OLFM2 CBLN1 RALGAPA1 TIGD2 SNRNP25 CNPY2 VASH2 C6orf120 PGAM1 ATXN2 CHUK ZMAT3 DUS1L TIGD5 INPP1 ARHGEF25 BRAF NCKAP1 MAP3K20 NEDD1 PREPL MMP24OS MLLT3 TIMM9 ITPR3 SPHK1 ZNF121 ROGDI NEIL2 ZC3H10 SLC44A2 CCNT2 OPHN1 TMEM165 ADAMTS2 MYO1D
Column: 7945884.f3.pdf-77-ENSG00000107951
Caption: Table S3: information for the RNA-seq of dBET57 in this study  Click here for additional data file

Genes (50): TCTN3 ZNF730 MEA1 RNF152 CCSER2 COX20 MCUB DYRK2 FBXO30 L2HGDH CPSF4 CREBZF BORA HSD17B14 NDOR1 ATP5MC3 FLRT1 FPGS XRCC1 PCBP1 XRCC5 IZUMO4 AEBP1 DMTF1 RFX3 SORD POLB PDAP1 TMED8 CALHM2 EIF4E3 CDC45 BCL6 TMEM9B NCOA2 DVL3 PARP9 HYLS1 EFNB1 PSMA7 HECW2 LYST POLR3E POLR3H RBPJ POGLUT3 SAXO6 LRRC8C HADH ZFTRAF1
Column: 7945884.f3.pdf-78-ENSG00000138346
Caption: Table S3: information for the RNA-seq of dBET57 in this study  Click here for additional data file

Genes (49): TTLL3 WIZ MTMR1 PNISR BRD9 ZSWIM4 RAP1GAP RPS18 SRSF11 BMX RNF121 DRC4 BPGM CHMP1A MRPL51 FNDC10 DNAJC8 FIZ1 PCDH1 CHD1 SBF2 ARHGEF11 LDB2 RNF214 MRNIP ZSCAN23 TMSB15B TKFC ESCO1 NT5C2 INO80B RAD51AP1 MIGA1 CCNA1 P4HA1 ARHGAP33 IDI1 TRAK1 RPL31 NCLN ADGRB3 SCAMP5 MARCHF11 ACIN1 RBX1 ZNF560 BBX PPP1R7 PGBD5
Column: 7945884.f3.pdf-79-ENSG00000107960
Caption: Table S3: information for the RNA-seq of dBET57 in this study  Click here for additional data file

Genes (48): SGSM3 H4C5 C9orf78 EPAS1 UBXN2A VAMP1 POLR1C SUV39H2 PTP4A1 KLF3 KDM1A ZNF75A CACNB1 RALGAPA2 ACLY CLN6 BTG2 FAM120C DSE FAM174B TRIM33 PHF7 CERS1 ISCA2 FXR1 FKTN RPL32 FGF1 GTF2IRD2B EXOSC9 TENT5A TMEM203 HDHD2 PGM2L1 FOCAD AHR NLRC5 MYO1E AMPD3 TSPAN15 CSTF2T OAS3 TSPAN13 ZKSCAN7 TOP2B GYG1 SLC6A2 AP4S1
Column: 7945884.f3.pdf-80-ENSG00000144659
Caption: Table S3: information for the RNA-seq of dBET57 in this study  Click here for additional data file

Genes (46): GCLM YARS2 GRK5 UROS ETFA SEC11C NDE1 NCOR1 ATXN7L2 VPS41 SHISA5 SIGMAR1 SMIM19 RNF31 AMOTL2 SRRD SNRPD2 MRGPRF ZNF713 RPN2 KATNIP PRPF40A ELOB C8orf33 H2AC8 ZNF561 CCNJL TMEM106C LTBP2 IGDCC4 SSBP2 NOL10 EEF2KMT SSR1 SLC25A3 MEIS3 FAM20B BDH2 TMEM127 SHF NACC2 SLC66A2 ATR CTNNA2 ABHD17A PITPNA
Column: 7945884.f3.pdf-81-ENSG00000164975
Caption: Table S3: information for the RNA-seq of dBET57 in this study  Click here for additional data file

Genes (48): KCNJ11 ZNF768 CHRNA5 PAICS NEURL1 ZFYVE21 ZNF765 UQCC4 FAM3A RDH14 ZNF680 DUSP12 MRPL18 SYNGR2 PTGER4 SHANK1 DNAJC14 PDE4A ZNF689 KIRREL1 ALLC DSCC1 SNX1 ZNRF2 TCF19 GREM2 SFXN2 COX16 G3BP2 SMYD2 ZNF829 ERN1 SHB FOXM1 WDFY3 H2BC26 MTG1 RNF2 EHD3 AVEN USP28 CEP128 PDCL3 DPP6 FBRS MRPL13 USP8 FBXL12
Column: 7945884.f3.pdf-82-ENSG00000177426
Caption: Table S3: information for the RNA-seq of dBET57 in this study  Click here for additional data file

Genes (50): POLDIP3 CLDN12 FZD1 ZFYVE16 ZNF845 TMUB1 RMDN1 OSGIN2 MRPS10 RSF1 MYCBPAP SOX4 ATXN10 EIF1 ZMYM5 POLR2D ZNF319 TRIM68 COG6 RABEP1 SLC38A12 KIAA0586 USF3 NUDT21 TMEM214 SLC9A1 UHRF1 TRIP10 CNTLN PEPD SDHD LYL1 MGA RAD23B RTTN ANAPC1 POLR3K TMCO4 SRGAP1 KIAA1549L HOXC4 L3MBTL3 SCLT1 ZNF678 DNPH1 SGCE FSCN1 MLX FRMD8 P3H3
Column: 7945884.f3.pdf-83-ENSG00000158941
Caption: Table S3: information for the RNA-seq of dBET57 in this study  Click here for additional data file

Genes (50): FBXL17 RNF4 OSTF1 FGF11 SLC1A3 RPL35 VWA8 HPS3 ARHGAP42 DCAF1 KCNQ4 COX15 TIMP2 WWC1 COMTD1 ZNF609 NBPF20 RPS5 ETFB CXorf38 ZC3H14 H2BC12 GMFB IL20RA HECTD2 USP20 PTN KCNE4 PSMD6 PABPC1L JMJD7-PLA2G4B CRTC2 RMND5A SON GALNT2 ACSL4 ZCRB1 EHHADH DSCAML1 PCNX1 RAB2A PCDHA12 PRR14L RTN4 CCDC59 TJP1 U2AF1 HIRA RCHY1 MVK
Column: 7945884.f3.pdf-84-ENSG00000138650
Caption: Table S3: information for the RNA-seq of dBET57 in this study  Click here for additional data file

Genes (49): C1R COMMD4 GOSR2 MEGF6 LZTFL1 SMG7 NRIP1 ADAM15 GINM1 CAMSAP3 COX6C FNBP4 H3C8 TVP23B COX6A1 ZFPM2 KAZN PSMC5 ALG1 CLN5 TOR1AIP1 SERTM1 TAF2 ZNF91 SECISBP2 FAM171A2 POLE3 POLR2K RIC8A ZC3H7B RASGRF2 PBLD PFKFB3 DCTN6 WDR26 HRH2 USP33 PLXNA1 OLFM3 PLCB3 HAGHL TMEM242 ZNF773 TCTN1 SERTAD2 CDK5RAP2 KLF4 ZNF568 RGS9
Column: 7945884.f3.pdf-85-ENSG00000109323
Caption: Table S3: information for the RNA-seq of dBET57 in this study  Click here for additional data file

Genes (48): GLDC INKA1 AKAP8L PRAME SLC35A3 ARCN1 NEDD4 ZNF598 LONRF1 SLC35A1 ZNF177 NDUFA12 GCAT MT2A OAZ2 SLC25A22 STK24 IL12A ADIPOR1 ESYT2 LEPROT IFT25 SFT2D2 REXO2 CARMIL1 RASA2 LMBR1 BSN SNRPE MISO1 TMEM141 SAV1 STT3B ZFYVE27 GTF2A1 VEZF1 PIP4K2C SNRNP27 IRX3 ARHGAP29 SGF29 CLIP2 STK36 EIF4A2 ZNF93 EMD BTBD6 PTGFRN
Column: 7945884.f3.pdf-86-ENSG00000236088
Caption: Table S3: information for the RNA-seq of dBET57 in this study  Click here for additional data file

Genes (50): C6orf141 CIAO1 NUP43 PEX2 NNAT STYX HLTF CACNA1H RBPMS NSD2 TXNDC17 ZNF551 TBKBP1 BBS4 CRTAP MRPS30 EVI5 NUDT16 PDIK1L ST6GALNAC3 SMC3 UVRAG SLF1 ELN PKIG ATP6V1C1 CHRNA7 CHAC2 ASPSCR1 EPHB4 PER3 STX1A TMEM184B POC1B SNX7 PLEKHG4 PALMD SYT1 SOX7 ARAP1 NDUFB3 FDXACB1 REEP1 TAP2 CALCRL MED7 RRP12 NUDT4 GFRA3 QTMAN
Column: 7945884.f3.pdf-87-ENSG00000122644
Caption: Table S3: information for the RNA-seq of dBET57 in this study  Click here for additional data file

Genes (45): ZNF665 DHX38 RILPL1 GLUL MYO1B KNOP1 DTX1 RNF123 ADAMTSL4 ZBTB25 SMUG1 MYO19 ERVFRD-1 COPS6 FAM50A MRPL21 MCM3 FAXC GALK2 FRMD4A ARFGEF2 CRTC1 NDUFB1 MPDZ NUDT16L1 CCDC24 C4orf33 GNAI1 RBSN ITGA8 FZD5 ZDBF2 BOK EP400 REXO5 SPATS2 PNMA6A HSPB8 ACTR10 AARSD1 SNUPN PARD6A TTC39A PIBF1 LPP
Column: 7945884.f3.pdf-88-ENSG00000182263
Caption: Table S3: information for the RNA-seq of dBET57 in this study  Click here for additional data file

Genes (53): BRCA1 GFPT2 CHRNA3 TET1 PAF1 COLEC12 TMEM176B HAPLN4 JUNB SAMSN1 GNG4 TTC23 EEF1D LDLR MRGBP NECAP1 NTNG1 FITM2 BRD2 TIMM17A FGF21 NRIP3 EIF4H TMEM139 XPO6 DUS3L NDNF VPS33B HEATR1 TP73 UHMK1 TRIM69 NAPA WWC2 SH2B3 QRICH2 SYNJ1 APOE LCA5L PTCD1 DTWD2 TMSB15C FNDC3B ARHGAP24 HAUS4 ARGLU1 MTA2 ACVR2A SGPP1 VBP1 ACD MRPS12 GID8
Column: 7945884.f3.pdf-89-ENSG00000175727
Caption: Table S3: information for the RNA-seq of dBET57 in this study  Click here for additional data file

Genes (45): NADK2 MAP3K7 OSBPL6 THOC6 KMT2B NUDT17 ECHDC2 TAF10 MYDGF MZT2A LANCL3 LRRC32 SERINC1 PSD3 GPR173 KLHL8 ANAPC2 SLC39A1 TLCD3A TPPP UNC93B1 BCAP31 MTFP1 TAF8 ZNF724 MTM1 AFF1 ANXA9 MAP3K11 ZNF846 EXTL2 IFT122 PKDCC LINGO2 GTF3C1 ACY1 SEZ6L2 PTPN21 MALSU1 PDXP CYBB TNRC6B B4GALT3 DISP2 SLC25A11
Column: 7945884.f3.pdf-90-ENSG00000250571
Caption: Table S3: information for the RNA-seq of dBET57 in this study  Click here for additional data file

Genes (51): SPTLC1 TAF5L DPYD TECR PPARGC1B ZFP41 HLF COX17 MRPL44 LRRC41 GSAP RBM12B C15orf62 FAM162A NDRG2 JKAMP RABL2B RNF103 TRAPPC6B PAN3 NOTUM ZNF606 ZNG1C AFG3L2 FUS SBNO2 ASCC2 LYSMD2 DNAAF10 IREB2 ATP5MC2 NAA15 APIP DUT CDC42SE1 SOX9 AKAP3 SERPING1 ZNF652 ADAMTS15 SLC25A5 XBP1 ZBTB4 PLCB1 GPS2 STXBP4 SPCS1 IMPDH2 UBALD2 ADA EIF4E2
Column: 7945884.f3.pdf-91-ENSG00000175854
Caption: Table S3: information for the RNA-seq of dBET57 in this study  Click here for additional data file

Genes (44): ZDHHC13 MGST2 SMCHD1 HK1 ZNF841 TMED2 ANKLE1 GMPPA ADIPOR2 QRSL1 TOR1A ZKSCAN3 TMEM218 PABIR3 ATXN7 DOHH GABRE CAD SMARCA1 SLC4A7 MORF4L1 UACA SCYL1 ZNF808 PIP4P2 CREB3L2 YAF2 ELOC TMEM121B SCYL2 OSBPL5 HOXC9 C2orf68 COPS9 EMC3 NANS TNKS DENND4B PGP TLNRD1 LCA5 ARHGEF40 PLEKHA2 TMEM209
Column: 7945884.f3.pdf-92-ENSG00000138375
Caption: Table S3: information for the RNA-seq of dBET57 in this study  Click here for additional data file

Genes (45): MORN1 PTGES3L-AARSD1 WDR70 EPB41L1 ACADM NYAP2 PKD2 TBC1D13 TNFRSF10B SCG5 MOSPD3 NTRK1 SHC3 PPTC7 SEC23B HS3ST3A1 MED27 SRD5A3 NOP16 ARL8A F2R EXT2 BET1L MND1 STAC TMEM120A PTGR2 EEFSEC C3orf62 GLRX5 HES7 AKR1E2 ZNF92 ARMCX6 SH2D5 CFAP263 CACUL1 SH3BP5 PTPA EIF4G2 PHF13 FGD4 ZNG1B NEGR1 FDPS
Column: 7945884.f3.pdf-93-ENSG00000187024
Caption: Table S3: information for the RNA-seq of dBET57 in this study  Click here for additional data file

Genes (48): MTHFD1 STRBP XRN2 NSD3 ZNF544 BRMS1 STK40 ECE1 OSGEP DRAP1 GATAD2B MIB2 CFAP107 GSTCD ADAM23 CLCN6 ACAD11 RABL2A USP45 FUCA2 TRAF2 RBPMS2 CIAO2A WEE1 FBXO2 RIN3 ZNF622 YOD1 LRP6 TVP23A NUP37 SREBF2 SCGN B3GAT3 ARHGAP17 BORCS5 KBTBD11 ATG4A NDUFB6 PAN2 ARRB2 EIF1AD EMP3 FBXO28 POLR2J KCNIP4 NARF PEX5
Column: 7945884.f3.pdf-94-ENSG00000128692
Caption: Table S3: information for the RNA-seq of dBET57 in this study  Click here for additional data file

Genes (48): PHTF2 NMB SYT3 COPS7A GSTM4 ZDHHC12 EMC6 CIBAR1 ALG12 CORO2A ASPHD2 ZFP1 SC5D ACVR1 DDRGK1 SIPA1L1 ATRX HINT2 JOSD1 BRD3OS ARL16 C6orf52 TSSC4 ANGPT2 FAAP20 LAMP1 DGCR8 THEM6 CSDC2 RPS21 USP14 SLX1A KIF13A ZNF517 RXRA YJU2 NOX3 SRRM3 PEX16 PXN TAF6 HEG1 MECP2 ZBTB35 EIF2B2 RIN2 CRISPLD2 USP10
Column: 7945884.f3.pdf-95-ENSG00000177885
Caption: Table S3: information for the RNA-seq of dBET57 in this study  Click here for additional data file

Genes (49): RC3H2 MYNN EPOP ZBTB7A NDUFB9 THAP5 SMPD3 ARHGEF1 RAP2A ROBO3 RAP2C YEATS2 FOXJ2 STAT5A USP38 MTCH2 PRIM1 TNFAIP1 FBXO9 APPBP2 ETAA1 NKX2-5 PCCA PRR13 TMEM179B SMG6 ADAMTS7 ZNF793 GALNT4 PPT2 CHP1 TOR1B LAMP3 SLC35D3 DHRS7 PSMD14 STK4 VKORC1L1 ZNF593 ZNF24 RFC2 IMPDH1 YWHAB IL15 TFAP4 FAM117B GNL3 REEP3 DOK3
Column: 7945884.f3.pdf-96-ENSG00000168575
Caption: Table S3: information for the RNA-seq of dBET57 in this study  Click here for additional data file

Genes (49): TSPAN3 AP3S1 HDIP1 PGM1 LDB1 LTA4H ZMIZ1 HECTD4 ARHGEF18 NUDT11 TRAPPC9 TPGS1 BCL9 GUSB CYTH1 SLC35F5 PATL1 STIMATE OCIAD1 HTR6 CORO7 MYRF SEC22B CSTF3 C12orf75 ZNF280C MCF2L2 MOV10 SPRED2 EDF1 WASL DEFB1 FLII MTUS2 ENTPD4 RND2 WDR5 KPNA5 CFAP410 HSDL1 AP5B1 HACD2 SLC12A2 ECHS1 GIT2 OGG1 ABRAXAS1 PLOD1 TNFAIP8
Column: 7945884.f3.pdf-97-ENSG00000072849
Caption: Table S3: information for the RNA-seq of dBET57 in this study  Click here for additional data file

Genes (51): CAPS PNPLA8 OVGP1 UAP1 RAB5C PSMA3 SYP IRAK2 CTNNA1 DCAF12 PANX1 BCOR SAMD10 TPGS2 GPATCH11 TRMT1L BMP5 PAXX PNMA8A MYL5 TSR2 WBP1L CRACR2A ZNF664 UBE2L3 TOMM7 SH3BP5L HUS1 CRLS1 EIF2B3 VTI1B SELENOW FANCB RSAD1 GTF3A KIAA0232 TUBB FHOD1 IQGAP2 HIVEP1 ACP1 SLC25A17 POFUT1 DONSON RAB11A CEP170B SLC5A6 NUBP1 WNT6 SLC16A2 ZBTB41
Column: 7945884.f3.pdf-98-ENSG00000106305
Caption: Table S3: information for the RNA-seq of dBET57 in this study  Click here for additional data file

Genes (50): DDX23 ING3 DEK SLC27A4 PRR29 PCSK6 TIPARP KRT16 HAUS7 NBR1 BTN2A2 FZD6 LFNG CSRP1 MVB12A SLC35D2 TTC9B PPP2R3A SMC2 SEC22A TRABD FBXL18 MRPL55 PANK3 WDR77 PPIE GRAMD4 BOD1 NCBP2AS2 EEA1 VEGFD NSMCE2 E2F6 FBXO5 BABAM2 ZNF436 NAXD TNFSF12 H2BC11 ACAP2 TMEM42 BORCS6 PPP1R2 KCNH4 CPNE3 TMEM132E PIAS1 RASGRP2 UCK2 C4orf50
Column: 7945884.f3.pdf-99-ENSG00000143674
Caption: Table S3: information for the RNA-seq of dBET57 in this study  Click here for additional data file

Genes (48): MAP2K5 CNIH1 TAFA5 ZMAT1 COL5A2 CEP126 MAPK8IP1 BROX VPS18 UBAP2L CYB5B ADAMTS13 PTGES2 PALM3 UFM1 SMIM20 NSA2 NDUFV2 MFAP3L AGO1 ZNF574 DHCR24 PCDH8 PSD TSPAN5 GYS1 ADI1 GTPBP2 SLC25A14 UBL7 BOLA3 PARP3 TMEM161B LARP1B MRPL54 HDDC2 ZNF134 TMEM14A IL10RB RNASEH1 ITGB1BP1 HGSNAT TERT CRK SMAD2 HDX NID2 TIGAR
Column: 7945884.f3.pdf-100-ENSG00000221843
Caption: Table S3: information for the RNA-seq of dBET57 in this study  Click here for additional data file

Genes (50): TPRN GOT2 PSMC3IP CHST10 ATF3 KCNAB2 PPP1R13B CADM4 RAG2 PHKB EMC10 RTL8A RHBDD3 NF2 SENP8 ADAMTS14 VPS26C NGRN KIAA1191 INSRR ACAT1 BZW2 ZFAND6 CASKIN2 ANKEF1 HIPK2 RNF170 PMVK TMEM130 DPM1 NELFCD SRSF4 RRP36 B4GALT7 HNRNPA1L3 SLC37A3 LETM2 AQP10 RTKN2 ALDH6A1 MCRIP2 BCAR1 ALG9 P4HB SCAMP2 HIGD2A ELP4 DBF4B TMEM198 HTN1
Column: 7945884.f3.pdf-101-ENSG00000135537
Caption: Table S3: information for the RNA-seq of dBET57 in this study  Click here for additional data file

Genes (49): OCRL UMPS SLC39A11 TMEM138 MED12L SUPT20H BTN2A1 KIAA1586 PDPR CLPB C2CD3 ZNF777 DAG1 GABRQ CD200 SMC6 HIBCH EIF3G CCDC124 TYW1 RCBTB2 FZD4 KNSTRN MINDY2 SLC22A17 HDAC5 MOSPD1 KIF7 NAPB RILPL2 SLC2A8 SRI PIGQ LYRM9 MED22 TRIM35 AGO2 COL9A2 ELF4 GDI2 IRAG1 NUDT3 MAST3 SUGCT JSRP1 NTHL1 FAHD1 NR3C1 STPG1
Column: 7945884.f3.pdf-102-ENSG00000260793
Caption: Table S3: information for the RNA-seq of dBET57 in this study  Click here for additional data file

Genes (49): CAT TUBA8 CYP27B1 FAM221A METTL27 TMEM156 GTF2IRD2 RGP1 PCSK1N SLC45A4 SDHAF4 C11orf65 RAB11FIP5 AMMECR1L MIEF1 SART1 ALKBH7 ZNF207 TEX2 MMD SNRPA TEDC2 CHKB RAD51C PXDC1 COA4 MCM3AP ACAD9 UFD1 MRFAP1L1 PPP2R5B PLK2 PIK3R2 FMNL1 TCOF1 CTDNEP1 FZD2 PALS1 TMED4 LIMD2 RSPO4 PITHD1 BLOC1S4 GABPA ANKS3 PLXNB3 KBTBD7 SIRT3 FAM13A
Column: 7945884.f3.pdf-103-ENSG00000071051
Caption: Table S3: information for the RNA-seq of dBET57 in this study  Click here for additional data file

Genes (47): CCDC121 ZCCHC7 MRPL19 IFNGR2 CHRAC1 PRR22 ATP8A2 DAGLB HPX S1PR1 RBM22 PDS5B FCHSD2 KLC2 HELLS DDX24 DYNC1I1 SNCA PLPP7 HSD17B4 FTSJ1 DENND1A GMEB1 NFKBIL1 CARNMT1 B3GNT7 MCPH1 SCAF8 KCNMB4 H1-3 HOMER2 TNS1 ALG10B RNF126 RPS15 THY1 SRSF12 STX1B UBE2M HSCB SAMD5 SFRP1 REX1BD LAMC3 COMMD10 GOLGA8A ZNF506
Column: 7945884.f3.pdf-104-ENSG00000100028
Caption: Table S3: information for the RNA-seq of dBET57 in this study  Click here for additional data file

Genes (48): CHST2 EXO5 VPS36 ZNF621 BHLHA15 PLS3 RPL7A ASCL1 MEF2D SDHC RAB18 ZNF571 MAU2 NUMA1 PCDH17 VWA5A WWP2 AGTRAP PCYT1A CAPZA2 ZBTB9 AGA ERCC3 ARK2C SIN3B NDUFAF5 AXL IKZF4 EOGT OAS1 GTF2E2 PELI2 MFAP1 RPL37 ODR4 ZNF213 ZIK1 ZW10 ABHD3 ZNF136 RBM33 FAS ZFP28 IK CLCN4 KCTD17 DYNC1LI2 FBXL6
Column: 7945884.f3.pdf-105-ENSG00000141540
Caption: Table S3: information for the RNA-seq of dBET57 in this study  Click here for additional data file

Genes (44): ASTN2 KAZALD1 TMEM135 NDRG3 PGRMC2 WDR41 INTS12 ZNF491 ADA2 CACNB3 GRIPAP1 DNMBP ULK3 NHLRC4 ZNF627 MTMR2 TMEM38A POLR2E C3orf18 KIF18B THAP12 ZNF682 TM7SF3 PRDM4 LIPE WDR4 ARF4 NUP214 DPF1 DNAH14 IFTAP ALKBH3 SHPK LRP3 TMEM254 SERF2 FANCF ANP32A BCL2L12 DDX31 BRD1 BSG DUS2 CNEP1R1
Column: 7945884.f3.pdf-106-ENSG00000101161
Caption: Table S3: information for the RNA-seq of dBET57 in this study  Click here for additional data file

Genes (44): POFUT3 GCC1 ZFP82 LZIC E2F3 GAR1 SLC25A13 IFITM3 NUMB CLYBL NIPSNAP2 GTF3C5 NUMBL PRPF38A ZC3H4 COP1 BMPR2 TAF3 TPI1 RNF7 DNAJC30 YIPF5 GAL3ST3 PHYH ZP3 B3GALT9 MAP2K3 CD14 RPH3A TNNT2 RASA4B TRIM47 RUFY3 C8orf48 USP25 GAA KIF26B S100A2 UFL1 H3C10 TAF9 LMBRD2 HTATSF1 TMEM132C
Column: 7945884.f3.pdf-107-ENSG00000108107
Caption: Table S3: information for the RNA-seq of dBET57 in this study  Click here for additional data file

Genes (48): RPL10A CEND1 MRFAP1L2 ETF1 TRIM52 USP1 ENDOU IFFO1 PTPRK STAG2 SCRT1 IP6K1 USP49 SH3D19 SERPINI1 CTH MRPS26 TFCP2 CHRNA9 YIPF4 LMTK1 ACBD7 SMIM12 RPTOR LYRM2 RAB12 LGALS8 DDIT4L RMI2 BANF1 CLMN TMEM25 FRYL IMPA1 COG7 RDH11 HYAL2 CACNB2 FAHD2B GLIS2 RPUSD4 MRPL10 COL23A1 TM9SF4 ADCY9 INAFM2 RHOJ GPR75
Column: 7945884.f3.pdf-108-ENSG00000121039
Caption: Table S3: information for the RNA-seq of dBET57 in this study  Click here for additional data file

Genes (48): NEFH PLP2 RASGRP1 SEC11A ACO1 RPAP1 CCT2 AP1M1 GOLGB1 HDHD5 SRSF1 SLC35E3 MEIS2 CLN8 DHDDS NET1 SMPD2 ZNG1E ZNF138 SLC2A3 MPP1 RASAL2 NEK6 PPP2R1A MIF RNF114 OGFR DNAJC6 AQP5 DDX42 FGF17 FABP6 SPOP LRRFIP2 NUTF2 ANKIB1 SNIP1 SCYL3 TOLLIP RIMKLB DET1 ANKRD46 INF2 ZNF85 FANCM PLPP1 ZNF503 N4BP3
Column: 7945884.f3.pdf-109-ENSG00000234171
Caption: Table S3: information for the RNA-seq of dBET57 in this study  Click here for additional data file

Genes (43): HEMK1 DDX50 PINK1 FCHO2 POLR1B HECTD3 B3GLCT ECI1 RPL7L1 CBL TDG GKAP1 FBXW4 SARAF USP21 MACIR ZNRF3 ATL2 PLEKHO2 URB2 POLR3GL FUBP3 MRM2 AGTPBP1 ALKBH2 VMA21 ZNF470 LCAT EHD4 GINS3 BAG6 ARHGAP11A PENK SH3BGRL2 FAU UBQLN2 KIAA0040 BMAL1 CCZ1 NAGPA LYNX1 PDHB ZDHHC21
Column: 7945884.f3.pdf-110-ENSG00000167740
Caption: Table S3: information for the RNA-seq of dBET57 in this study  Click here for additional data file

Paper: PMC9691391 (part 2 of 4)
